Paper: PMC9344765
Source: Rummagene, which extracts columns of genes from supplementary tables. Genes are given as human symbols even where the study used another organism, and not in the table's order.

Column: 13072_2022_462_MOESM1_ESM.xlsx-Supp_Table_1a-Unnamed_1
Caption: in cells expressing the bacterial biotin ligase BirA and subsequently pulled down with streptavidin [**1**]  Additional file 1: Table S1. List of high-confidence proteins pulled down with ZFP57-AviTag in E14 ESCs and identified by nano-LC–MS/MS. Table S1b. List of shared proteins pulled down with streptavidin in E14 BirA (controls) and E14 BirA+ZFP57_Avitag (samples). Table S2a. MSH2 peaks identified by Bio-ChIP-seq in E14 ESCs. Replicate 1. Table S2b. MSH2 peaks identified by Bio-ChIP-seq in E14 ESCs. Replicate 2. Table S3. Coordinates of the imprinted gDMRs in mouse ESCs*. Table S4. Primer sequences
Genes (37): NONO, SFPQ, DDX5, ZFP57, HM13, CHD4, MSH2, HNRNPF, NOP2, LBR, TRA2B, TOP2A, CBX3, MSH6, DDX3X, TRIM28, PKP1, DDX21, HSPB8, SF3B3, SRRM2, NUP88, RAN, DDX46, MCM7, HNRNPC, HNRNPL, PCBP1, HNRNPM, U2SURP, PCNA, HNRNPU, HNRNPD, DHX9, FRG1, NAT10, SF3A2
